Paper: PMC9034599
Source: Rummagene, which extracts columns of genes from supplementary tables. Genes are given as human symbols even where the study used another organism, and not in the table's order.

Column: 12890_2022_1890_MOESM1_ESM.xlsx-TableS4-Unnamed_14
Caption: According to the GWAS Catalogue, **1**  Additional file 1: Table S1. Loci associated with lung cancer (LC) in GWAS performed in Caucasian cohorts. Table S2. Loci associated with chronic obstructive pulmonary disease in GWAS performed in Caucasian cohorts. Table S3. Association results for the chronic obstructive pulmonary disease loci in the Saguenay–Lac-Saint-Jean asthma familial cohort for genetic variants forming an haplotypic block with significant variants of the 2p24.3 locus in the combined analysis. Table S4. Associations with p < 0.05 for the lung cancer loci in the Saguenay–Lac-Saint-Jean asthma familial cohort, replication in two other cohorts and expression quantitative trait loci analyses in two immune cell types. Table S5. Associations with p < 0.05 for the chronic obstructive pulmonary disease loci in the Saguenay–Lac-Saint-Jean asthma familial cohort (SLSJ cohort), replication in another cohort and expression quantitative trait loci analyses in two immune cell types. Additional files with all GWAS loci identified in the literature for the lung cancer and chronic obstructive pulmonary diseases publications in the GWAS Catalogue, complete description of the 2p24.3 haplotype block and all significant associations found in the SLSJ cohort as well as eQTLs
Genes (6): BTN3A2 CHRNA5 H3C6 H4C13 H4C6 HLA-DRB5

Column: 12890_2022_1890_MOESM1_ESM.xlsx-TableS4-Unnamed_18
Genes (52): AGBL1 C6orf47 CCHCR1 CDH4 CGNL1 CHSY3 DDAH2 ETV7 FLG2 FLOT1 FST GNL1 HES2 HLA-B HLA-DQB1 HLA-DRB1 HLA-F HPR HSPA1A KDM5D KRT71 KRT78 LST1 LTB LYPD6 MINPP1 NOX3 NRXN2 NTNG1 OCA2 OPN1SW POLR1H PPP1R11 PPP1R18 PSMB8 RPS4Y1 SFRP1 SKIC2 SORCS1 SPATA31G1 SPINK5 TAP1 TCF19 TLCD4 TNF TRIM26 TRIM27 TUBB UCN2 USP9Y UTY ZFP57

Column: 12890_2022_1890_MOESM1_ESM.xlsx-TableS4-Unnamed_20
Genes (50): ACTN3 BTBD17 C5 C6orf136 C6orf47 CA10 CCHCR1 CELA2B CHRDL2 CLPS CNFN COL8A1 CYP39A1 DDAH2 DHRS7C DYNLRB2 FERMT1 FLOT1 FOXC2 FXYD1 GBA3 GPANK1 GTF2H4 HLA-B HLA-DRB1 HTR1D INSM2 KIF27 LHB LST1 LTB NIPAL1 OPN1SW POLR1H PPP1R11 PPP1R18 PRSS38 SKIC2 TAP1 TAP2 TFF2 TNF TRIM26 TRIM27 TSPAN1 UBL4B UTS2 UTY ZBTB7C ZSWIM2

Column: 12890_2022_1890_MOESM1_ESM.xlsx-TableS5-Unnamed_10
Genes (7): AMDHD1 CHRNA5 H4C13 HLA-DRB5 HPCAL4 NDUFA12 SLC22A5

Column: 12890_2022_1890_MOESM1_ESM.xlsx-TableS5-Unnamed_14
Genes (87): ADGB ARL14 ATL3 C11orf87 C5 CCDC198 CCHCR1 CCL2 CD5L CDK11A CFI CHSY3 CLIC1 CPB1 CPLANE1 CPO DDAH2 DKK1 DMRTA2 DSP ERVMER34-1 EZR FAAH FAM170A FLOT1 FST GDPD4 GLRA3 GNL1 GRIP2 HAPLN4 HLA-B HLA-DQB1 HLA-DRB1 HPR HSPA1A KCNS3 KDM5D KIF27 LAMA4 LRRC8E LST1 LTA LTB LYPD6 MDC1 MICA MT1M MUC6 NACAD NIN NMBR NTNG1 OPN1SW OR13C5 OR1N1 OR2G2 ORM2 OTX2 PI15 PITX3 POM121L2 PPIAL4E PPP1R18 PRR3 PRSS58 RELN RHCG RIMS1 RNF223 SALL3 SDK2 SFRP1 SKIC2 SOAT2 SPINK5 SULT6B1 SVEP1 SYT15 TBL1Y TCF19 TNF TPSD1 TRIM27 TUBB TWIST1 VWA5A

Column: 12890_2022_1890_MOESM1_ESM.xlsx-TableS5-Unnamed_16
Genes (76): ADGB ATP4A BCL2L14 BPIFB3 C5 CASR CBFA2T3 CCHCR1 CDC42EP5 CDH12 CDK11A CNTD1 COL8A1 CSMD1 DDAH2 DLGAP2 DPYSL5 DYNLRB2 EPS8 FAM184B FLOT1 FOLR3 FOXQ1 FRA10AC1 GABBR1 GLYATL3 GPRC5D GRIA2 HBG1 HLA-B HLA-DQA1 HLA-DQB1 HLA-DRB1 KIF12 KRT86 LDHAL6A LDHAL6B LILRB5 LST1 LTB LYG2 MAP6 MARVELD3 MICA MT3 OPN1SW OR2A7 OR52B2 OXGR1 PDZRN4 PGBD5 PKNOX2 PLA2R1 PPP1R10 PPP1R18 PRMT2 RFPL4A RGS16 SCEL SHISA7 SKIC2 SLC22A11 SLC6A15 SOAT2 SP7 STAT3 STRA8 TACR2 TCF19 TFF2 TFPI2 TLCD3B TRIM26 TSPAN1 TUBB ZNF474
